Paper: PMC8059806 (part 49 of 52)
Gene lists read by software from the paper's tables and supplementary files (Rummagene). Names were converted to human gene symbols, whatever the organism studied; row order is not kept.

Column: pone.0249406.s001.xlsx-3660-Unnamed_1
Genes (1818): AACS, AARSD1, ABAT, ABCB8, ABCC5, ABCG1, ABCG4, ABHD17B, ABHD17C, ABHD2, ABTB1, ACAD10, ACAD8, ACADM, ACAT1, ACBD3, ACLY, ACRV1, ACTG1, ACTR1A, ACTR2, ACVR1, ACVR2A, ACYP1, ADAM19, ADAM23, ADAMTSL3, ADCK2, ADCY4, ADCY7, ADGRB3, ADGRD1, ADGRF1, ADGRL4, ADI1, ADPGK, ADSS2, AFAP1L2, AFF1, AFG1L, AFTPH, AGER, AGGF1, AGK, AGPAT1, AHCYL1, AHCYL2, AHSG, AK3, AK5, AKAP10, AKAP11, AKIRIN1, AKR1C4, ALDH7A1, ALDH8A1, ALG11, ALG14, ALG3, ALG6, ALKBH1, ALKBH5, ALPK2, AMIGO1, AMN1, AMPD2, AMPH, ANAPC13, ANAPC15, ANAPC4, ANGPTL4, ANGPTL6, ANK3, ANKFY1, ANKRD10, ANKRD13C, ANKRD17, ANKRD40, ANKRD46, ANKRD49, ANKS4B, ANTXR2, ANXA7, AOAH, AP1B1, AP1S1, AP3B1, AP3S2, AP4B1, APH1A, APLNR, APOA5, AQP1, AQP4, ARF1, ARFGEF1, ARFIP2, ARHGAP1, ARHGAP18, ARHGAP36, ARHGDIA, ARHGDIG, ARHGEF11, ARHGEF15, ARHGEF3, ARHGEF4, ARL2BP, ARL6, ARMC10, ARMC7, ARMCX1, ARMCX3, ARPC5, ARRDC4, ARSB, ART1, ASB5, ASB6, ASCC1, ASF1B, ASPH, ASZ1, ATAD1, ATCAY, ATF1, ATF6, ATP11B, ATP13A3, ATP1A2, ATP1B4, ATP2A2, ATP2B3, ATP5F1C, ATP6AP1, ATP6V0A1, ATP6V0A2, ATP6V1E1, ATP8B3, ATXN7L3, AURKB, AZIN1, B2M, B3GALNT2, B3GNT2, B4GALNT1, B4GALT1, B4GALT2, B4GALT6, BABAM2, BACH2, BAZ1B, BAZ2A, BBS2, BBS4, BBS9, BCAR3, BCL2L2, BCO2, BET1L, BEX2, BEX3, BFAR, BIN3, BLCAP, BNIP1, BNIPL, BPI, BPIFC, BRF2, BSDC1, BSG, BTC, BYSL, C1QTNF1, C1QTNF3, C1QTNF6, C1R, C1orf122, C3AR1, C5orf63, C7, CA13, CA14, CA7, CA8, CACNB3, CACNG3, CALCOCO2, CALCR, CALCRL, CALHM4, CAMK1G, CAMK2A, CAMK2N1, CAMKV, CAMLG, CAPN3, CAPN5, CAPN6, CAPRIN1, CASK, CASKIN2, CASP3, CASQ2, CATSPERT, CAV1, CAVIN1, CAVIN2, CAVIN4, CBFA2T2, CBLN2, CBX6, CC2D1B, CCAR2, CCDC112, CCDC117, CCDC120, CCDC127, CCDC138, CCDC146, CCDC149, CCDC180, CCDC186, CCDC32, CCDC43, CCDC69, CCDC97, CCKBR, CCM2, CCN1, CCN5, CCNA2, CCNB1IP1, CCNB2, CCNG2, CCNI, CCNL2, CCNT2, CCR1, CD14, CD1E, CD2, CD22, CD302, CD36, CD37, CD3E, CD46, CD53, CD55, CD86, CD93, CDC25C, CDC27, CDC40, CDC42, CDC42BPA, CDC42SE1, CDC42SE2, CDC7, CDC73, CDCA7, CDH23, CDK20, CDKN2C, CDKN2D, CDS2, CDT1, CDYL, CEACAM1, CEND1, CENPQ, CEP120, CEP72, CFAP97, CFTR, CHCHD3, CHD1, CHMP2B, CHMP3, CHMP6, CHMP7, CHRD, CHRDL1, CHST10, CHST4, CHURC1, CIB1, CILK1, CIPC, CISD2, CLCN4, CLDN12, CLDN2, CLDND1, CLIC3, CLIP1, CLK4, CMPK1, CMPK2, CMTM6, CMTR1, CNDP2, CNGA1, CNIH1, CNNM2, CNOT9, CNTNAP5, COA5, COBL, COG6, COIL, COL27A1, COL4A1, COL8A1, COL9A3, COLEC12, COLGALT1, COMMD9, COPS7B, COPS8, COQ10B, COQ2, COQ5, COQ8A, CORO7, COX10, COX19, CPE, CPEB3, CPEB4, CPLANE2, CPLX2, CPS1, CPSF2, CPSF4, CPTP, CRCP, CREB3, CREB3L4, CREBRF, CREG1, CRHBP, CRISP3, CRISPLD1, CRISPLD2, CRK, CRLS1, CRMP1, CRP, CRTAM, CRY2, CS, CSDC2, CSF1R, CSRP1, CST9L, CSTF1, CSTF2, CTBP2, CTH, CTU1, CUTC, CUX2, CWC25, CWF19L2, CX3CR1, CXCL12, CXCL14, CXCL17, CXCL2, CXCL3, CXCL8, CXCR2, CXCR6, CYB561, CYP19A1, CYP2U1, CYP4A22, CYP4V2, CYP51A1, CYREN, CYTH4, CYTL1, DAAM1, DAGLB, DAP, DAPK3, DARS2, DAZAP2, DBNDD1, DBNL, DCLK1, DCP1A, DDAH1, DDHD2, DDIT4, DDO, DDX24, DDX6, DEDD, DEF6, DEK, DENND10, DEPDC5, DFFA, DGAT2, DGKD, DGKE, DHCR24, DHRS12, DHX40, DHX57, DHX9, DIP2A, DIP2B, DIRAS2, DLG3, DLG5, DMBT1, DNAJC14, DNAJC16, DNAJC18, DNAJC22, DNAJC24, DNAJC27, DNALI1, DOK2, DOK5, DOLPP1, DPH5, DPP3, DPYSL2, DR1, DRC1, DRC4, DRGX, DSC1, DSC3, DSN1, DSTYK, DTX3, DUS1L, DUSP1, DUSP10, DUSP12, DUSP3, DYNC1LI1, DYNLL2, DYNLT3, DZIP1, E2F6, EAPP, EBAG9, EBNA1BP2, EBP, EBPL, ECE2, EDEM1, EDRF1, EEF1AKMT3, EFNA2, EFS, EGR1, EID2, EIF2S2, EIF4H, ELAC2, ELAPOR2, ELAVL4, ELF4, ELL, ELMO1, ELMO2, ELMOD2, ELOA, ELOVL4, ELOVL5, ELP3, EMC10, EMX2, ENC1, ENDOD1, ENDOU, ENOPH1, ENTR1, EOGT, EPB41L3, EPHB1, EPHX4, EPS8, ERAL1, ERG, ERGIC1, ERGIC2, ERLIN1, ERLIN2, ERRFI1, ESS2, ETF1, ETNK1, EXO5, EXOC3, EXOC5, EZH1, F2R, FADS2, FAM117B, FAM120B, FAM168B, FAM177A1, FAM184B, FAM185A, FAM199X, FAM204A, FAM3A, FAM53C, FAM89A, FANCC, FARP1, FASLG, FATE1, FBF1, FBH1, FBXL17, FBXL2, FBXO10, FBXO33, FBXO36, FBXO44, FBXO47, FCHO2, FECH, FEM1A, FEM1B, FEM1C, FEN1, FERMT1, FEZ2, FGB, FGD3, FGF2, FGF7, FGFBP1, FGFR2, FGR, FIG4, FITM2, FIZ1, FKBP4, FKBP5, FKBP9, FKRP, FMO2, FMO5, FMR1, FN3K, FNBP1L, FNDC1, FNTA, FOLR2, FOXO4, FRMD8, FRYL, FSHB, FSTL1, FSTL3, FTSJ1, FXYD3, FZD1, FZD10, FZR1, GABARAPL1, GABPB2, GABRA5, GABRB3, GAL3ST3, GAL3ST4, GALE, GALNT16, GALNT6, GANAB, GAS7, GCAT, GCNT2, GDI2, GDPD5, GFAP, GFM2, GGA1, GGA2, GGA3, GGPS1, GGT7, GHDC, GID8, GIN1, GINS3, GJA1, GJB1, GJC3, GLCE, GLE1, GLRX5, GLS, GLYR1, GMFB, GMNN, GNA11, GNAI2, GNAI3, GNAL, GNG3, GNG4, GNG5, GNG5B, GNG7, GNS, GOLGA7B, GOLPH3, GOSR2, GOT2, GP2, GPAM, GPATCH1, GPNMB, GPR17, GPR52, GPR68, GPX3, GRHL1, GRIA2, GRIPAP1, GRPEL2, GRWD1, GSKIP, GSPT1, GSS, GSTM1, GTF2A1, GTF2H1, GTF2H3, GTPBP2, GTPBP4, GTSE1, GULP1, GZMA, H1-3, H2AC6, H2BC21, HABP4, HACD3, HADH, HAO1, HAPLN3, HARS2, HASPIN, HAUS4, HAUS5, HAX1, HDGFL1, HEATR5B, HEATR6, HEMK1, HES2, HEYL, HGD, HGS, HHEX, HIGD1B, HINFP, HK2, HMBOX1, HMGA1, HMGCL, HMGN1, HMGN2, HMGN4, HMOX1, HMOX2, HNRNPA3, HNRNPH2, HNRNPU, HNRNPUL2, HOOK3, HOXA5, HOXB3, HOXC4, HPCAL4, HPRT1, HRC, HSD17B13, HSDL1, HSF2BP, HSPBP1, HTATIP2, HTR2A, HTR4, HYAL2, IER3, IER3IP1, IFI44L, IFIT5, IFNG, IFRD1, IFT20, IFT22, IGFBPL1, IHH, IKZF2, IL17F, IL20RA, IL20RB, IL22RA1, IL27, IL36RN, IL37, ILK, IMMT, IMPACT, INA, ING2, ING4, INO80C, INPP5D, INSIG1, INTS4, IQGAP1, IRF1, IRF8, ISG20L2, ISM1, ISOC1, IST1, ITCH, ITFG1, ITGA3, ITK, ITPRID2, IVD, JAG1, JAK1, JAM2, JAM3, JARID2, JKAMP, JMJD7, JPH1, JPT1, JTB, KANK4, KBTBD2, KCNE1, KCNE2, KCNE5, KCNIP2, KCNJ10, KCNN2, KCTD10, KCTD11, KCTD15, KHNYN, KIAA0408, KIAA0753, KIF3B, KLC1, KLF12, KLF15, KLF6, KLHDC1, KLHDC8B, KLHL13, KLHL18, KLHL20, KLHL29, KLHL31, KLHL40, KLHL8, KMT2E, KNOP1, KPNA1, KPNA5, KRAS, KRI1, KRT222, KRT23, KRT25, KRT31, KRT71, KRT74, KRT75, KRT80, KRT85, KTN1, LAMTOR3, LANCL1, LANCL2, LAP3, LAPTM5, LAT, LATS2, LCORL, LCP2, LDLRAP1, LENEP, LENG8, LEPROT, LETMD1, LGALS12, LHFPL2, LHFPL4, LHPP, LHX9, LIN52, LIN7C, LIPA, LIX1, LMBR1, LMBRD2, LNX2, LPAR5, LRATD1, LRIF1, LRP12, LRPAP1, LRRC10B, LRRC25, LRRC3, LRRC59, LRRC7, LRRC71, LRRC73, LRSAM1, LSM10, LSM14A, LSM5, LSM6, LSS, LTA4H, LTBP3, LUM, LY6E, LY75, LY86, LYG2, LYPD1, LYRM2, LYSET, LZTS3, M6PR, MAGI3, MAL, MALL, MAMSTR, MAN2A2, MANBA, MAP1LC3A, MAP1LC3B, MAP2K4, MAP6D1, MAPK10, MAPK14, MAPK8, MAPKAPK3, MAPRE3, MARCHF7, MARCHF8, MAT1A, MAT2A, MBLAC2, MBP, MC2R, MCAT, MCC, MCEMP1, MCHR1, MCM3, MCOLN2, MCRIP1, MCUB, MDFIC, MED15, MED19, MED20, MED22, MEF2A, MEIS1, MFAP1, MFAP5, MGAT1, MGRN1, MIA3, MICALL1, MICU1, MICU2, MID1, MIEF1, MIEN1, MIER1, MIER2, MIGA2, MINAR2, MKS1, MLPH, MMP16, MMS19, MMUT, MOB3A, MOB3C, MOCS2, MOGAT2, MON1B, MPDZ, MPP2, MPP7, MPRIP, MPZL1, MRAP2, MRE11, MRPL1, MRPL18, MRPL20, MRPL45, MRPL50, MRPS14, MRPS27, MRPS33, MRPS5, MRPS6, MRPS9, MRRF, MSANTD4, MSH3, MSN, MSR1, MTA3, MTCH1, MTDH, MTHFD1, MTHFD2, MTHFD2L, MTHFS, MTMR3, MTTP, MYLIP, MYO18A, MYO1D, MYOF, MYOM1, MYOM2, MYOZ3, NAA15, NAA30, NAA50, NAB1, NABP1, NADK, NAGA, NAIP, NAPB, NARF, NARS1, NAT1, NAT10, NBEAL1, NCAN, NCAPD2, NCBP1, NCBP2, NCEH1, NCF2, NCK1, NCOA7, NDE1, NDEL1, NDFIP2, NDRG3, NDUFS2, NDUFV2, NENF, NET1, NETO1, NEU3, NFKBIB, NFKBIZ, NFX1, NFYB, NGFR, NHERF2, NICN1, NIFK, NIPAL2, NIPSNAP2, NKAPL, NKIRAS1, NKRF, NKX2-2, NKX2-3, NLRP12, NMB, NMI, NMT2, NOD2, NOL12, NOL6, NONO, NOP10, NPEPPS, NPHP1, NPSR1, NPTX2, NPY5R, NR2C2, NR2E3, NRAS, NRBP2, NRIP3, NRSN2, NRXN2, NSG2, NSUN2, NT5C2, NTAQ1, NTF3, NUDCD3, NUDT12, NUDT13, NUDT4, NUDT7, NUDT9, NUP133, NUP58, NUP93, NXN, NXT2, OAS2, OASL, OAZ2, OCA2, ODF4, OGDHL, OGFOD2, OGFR, OR12D2, ORC2, ORMDL1, OSBP2, OSTC, OSTF1, OTUB2, OTUD6B, OXLD1, OXR1, P2RX2, P4HA3, PABIR1, PACSIN1, PADI1, PALM2AKAP2, PAMR1, PANK3, PAQR8, PARD6G, PARG, PARP12, PARP16, PBK, PCDH1, PCDH18, PCDHA13, PCDHGC3, PCGF5, PCMTD1, PCMTD2, PCNA, PDCL, PDE4DIP, PDGFRA, PDHA1, PDK2, PDLIM3, PEBP1, PEG10, PELI1, PEPD, PEX11A, PEX14, PFKFB2, PGAP3, PGAP4, PGM5, PGPEP1, PGRMC2, PGS1, PHACTR4, PHETA2, PHF2, PHF20, PHOSPHO1, PHYH, PHYHIP, PHYHIPL, PI4K2A, PI4K2B, PI4KB, PIAS2, PID1, PIEZO2, PIGM, PIGN, PIGQ, PIGR, PIGV, PIGY, PIK3AP1, PIM1, PINK1, PIP4K2A, PIP5K1A, PIPOX, PISD, PITPNB, PITX3, PKD2, PKIA, PKNOX1, PLA1A, PLA2G2F, PLAT, PLAU, PLBD2, PLCL2, PLEK2, PLEKHA6, PLEKHB1, PLEKHO2, PLIN2, PLIN5, PLS3, PLXNB2, PMM2, PMPCB, PMVK, PNMA1, PNMA2, PNMA8A, PNPLA1, PNPLA7, PODN, POFUT1, POGK, POLD3, POLR1B, POLR2H, POLR2M, POLR3A, POLR3F, POMP, POU2AF1, PPARGC1A, PPIE, PPIP5K2, PPM1A, PPP1R14C, PPP1R14D, PPP1R16B, PPP1R3C, PPP2CA, PPP2R3A, PPP3CA, PPT1, PPT2, PRDM6, PRDX6, PRELID2, PREPL, PRICKLE1, PRKAA1, PRKAB1, PRKACB, PRKAR2B, PRKCB, PRKCG, PRKN, PRLR, PRND, PRPF18, PRPF39, PRR5, PRRG4, PRRT1, PSAP, PSAT1, PSMA2, PSMD2, PSME4, PSORS1C2, PSTPIP2, PTAFR, PTCD3, PTCH1, PTGDR, PTGER2, PTGES3, PTGS2, PTPN7, PTPRR, PTPRU, PTTG1IP, PTX3, PUS7, PXDC1, PXMP2, PYCR1, PYGO2, QDPR, QRSL1, QTRT2, R3HDM2, RAB10, RAB15, RAB1A, RAB25, RAB26, RAB2A, RAB31, RAB33B, RAB38, RAB40C, RAB6B, RAB7B, RAB8A, RAB9A, RABEP1, RABGAP1L, RABGEF1, RABGGTA, RABL2B, RAD1, RAD23B, RAD51AP1, RAD52, RAE1, RAF1, RALB, RALGAPB, RAN, RANBP10, RAP2A, RAP2B, RAP2C, RAPGEF2, RARS2, RASA3, RASD2, RB1, RBFA, RBM11, RBM34, RCAN1, RCAN3, RCBTB2, RCHY1, RCL1, RCSD1, RDH12, RDM1, RECQL4, REEP1, REEP2, REEP3, RELCH, RER1, RETSAT, REV1, RFC1, RFC5, RFT1, RFX2, RFX4, RGS19, RGS7BP, RHOT1, RHOU, RHPN2, RIC3, RICTOR, RIDA, RILPL2, RIMKLB, RIN1, RIOK3, RIPK4, RLIM, RMND5B, RNASEL, RNASET2, RND3, RNF10, RNF121, RNF128, RNF14, RNF144B, RNF149, RNF34, RNF4, RNF43, RNF44, RNFT1, RNFT2, ROBO1, ROBO2, ROR2, RPA1, RPAP3, RPH3A, RPL28, RPRD1A, RPRD1B, RPS26, RPS27L, RPS6KA5, RPS6KC1, RRBP1, RRM2, RRS1, RSPH10B, RSPO3, RSU1, RTL8C, RTN2, RTN3, RUFY4, RUMY1, RXRB, S100PBP, S1PR2, S1PR3, SAP130, SARAF, SCEL, SCFD2, SCIN, SCN2A, SCN8A, SCOC, SCP2, SCYL3, SDC4, SEC24A, SEC24B, SEC61A2, SEC63, SELENON, SELENOT, SEMA4D, SEMA4F, SENP2, SEPTIN3, SERPINA5, SERPINB9, SERPINE1, SESN1, SETX, SEZ6, SF3B1, SFN, SFRP5, SFT2D1, SFTPA1, SFXN1, SFXN2, SFXN3, SFXN4, SGCB, SGK1, SGO1, SGPL1, SGPP1, SGSM3, SGTA, SH2D4B, SH3BGR, SHB, SHISA5, SHKBP1, SHOC2, SHQ1, SHTN1, SIDT2, SIK2, SIPA1L2, SIRAL2, SIRPA, SIRT3, SKA3, SKAP2, SLA, SLA2, SLAIN1, SLBP, SLC11A1, SLC11A2, SLC14A1, SLC17A7, SLC19A1, SLC19A3, SLC1A3, SLC1A5, SLC20A2, SLC22A5, SLC25A12, SLC25A22, SLC25A25, SLC25A30, SLC25A31, SLC25A43, SLC25A51, SLC28A3, SLC2A4RG, SLC30A3, SLC33A1, SLC35A2, SLC35A3, SLC35B1, SLC35B2, SLC35E2B, SLC35E3, SLC35F5, SLC37A2, SLC37A3, SLC37A4, SLC38A12, SLC38A2, SLC38A5, SLC38A7, SLC39A13, SLC39A14, SLC39A9, SLC40A1, SLC43A3, SLC48A1, SLC4A11, SLC51A, SLC52A3, SLC61A1, SLC6A12, SLC6A9, SLC71A2, SLC7A6, SLC9A4, SLC9A6, SLCO1A2, SLCO2B1, SLMAP, SLTM, SMAD1, SMAD5, SMARCAD1, SMARCE1, SMG1, SMIM11, SNAI1, SNAP23, SNAP25, SNAPC1, SNF8, SNRPA1, SNRPD2, SNRPF, SNTB1, SNU13, SNW1, SNX12, SNX16, SNX24, SNX27, SOCS5, SON, SORBS2, SORL1, SP140L, SPART, SPAST, SPATA2, SPATA6L, SPATA7, SPATS2L, SPDEF, SPDL1, SPNS3, SPOCK2, SPRY1, SPRYD4, SPSB1, SPSB2, SPSB3, SPSB4, SPTBN2, SQSTM1, SREK1, SRSF6, SSR1, ST13, ST3GAL6, ST8SIA4, ST8SIA6, STAC, STAMBP, STAMBPL1, STAP1, STAR, STARD13, STARD7, STK25, STK3, STK38L, STMN2, STMP1, STOM, STRIP1, STX12, STX17, STX5, STX7, SUB1, SUMF2, SUMO1, SUPT20H, SUPV3L1, SV2B, SWAP70, SYAP1, SYNC, SYNDIG1, SYNDIG1L, SYNE1, SYNGR2, SYNPR, SYT13, SYT4, TAC1, TACR3, TAF13, TAF1C, TAF9B, TAL1, TAPBP, TAPBPL, TARS3, TAT, TBC1D14, TBC1D19, TBC1D20, TBC1D8, TBPL1, TBX21, TCAF1, TCF3, TCHP, TCOF1, TCP11L2, TDP2, TEC, TECRL, TECTB, TERF2IP, TEX261, TFCP2, TFE3, TFR2, TGFB3, TGIF1, TGM1, THAP8, THBS1, THG1L, THNSL2, THSD1, THSD7A, THUMPD2, TIAM1, TICAM2, TIMM17A, TIMM22, TIMM44, TINAG, TKTL2, TLCD5, TLE3, TLR10, TM4SF18, TM6SF1, TM7SF3, TMBIM4, TMBIM6, TMED4, TMEM106B, TMEM106C, TMEM107, TMEM139, TMEM144, TMEM161A, TMEM163, TMEM167A, TMEM167B, TMEM176A, TMEM177, TMEM178A, TMEM182, TMEM184B, TMEM213, TMEM215, TMEM217, TMEM220, TMEM222, TMEM230, TMEM237, TMEM25, TMEM250, TMEM278, TMEM35A, TMEM38B, TMEM41A, TMEM41B, TMEM42, TMEM44, TMEM45B, TMEM50B, TMEM68, TMEM81, TMEM8B, TMEM92, TMEM94, TMEM9B, TMOD2, TMPRSS13, TMUB2, TMX1, TMX2, TMX4, TNFAIP8, TNFRSF1B, TNFRSF9, TNFSF8, TNS4, TOB2, TOLLIP, TOMM34, TOP3A, TOR1AIP2, TPD52, TPD52L2, TPR, TPRG1L, TPRKB, TPRN, TPST1, TRADD, TRAF5, TRAPPC10, TRAPPC11, TRAPPC6A, TREM1, TRIAP1, TRIB2, TRIM2, TRIM21, TRIM52, TRIM55, TRIM6, TRPM4, TRPM6, TRPS1, TSC22D2, TSC22D4, TSPAN14, TSPYL1, TSPYL4, TTC17, TTC19, TTK, TTLL11, TUBAL3, TUBB2B, TUBB3, TUBD1, TULP3, TUT4, TUT7, TVP23B, TWSG1, TXNIP, TXNL4B, UBA5, UBAC2, UBE2A, UBE2D1, UBE2G1, UBE2I, UBE2N, UBE2O, UBE2W, UBE3D, UBL4B, UBLCP1, UBR7, UBXN2A, UCHL5, UFSP1, UGT2A3, UGT8, UHRF1, UHRF2, ULK2, UMPS, UNC13B, UNC45B, UPP2, USH2A, USP12, USP22, USP33, USP38, USP46, USP53, USP6NL, UTP25, UTP6, VAMP3, VARS2, VAT1, VAT1L, VCF1, VCL, VDAC1, VEZF1, VMA21, VOPP1, VPS16, VPS26A, VPS37A, VPS41, VPS4A, VPS50, VPS52, VPS54, VSX1, VTI1A, WASF3, WASL, WBP11, WDR1, WDR3, WDR48, WEE1, WFIKKN2, WIF1, WLS, WSB2, WTAP, WTIP, WWP1, WWP2, XPNPEP1, XRCC2, XYLB, YEATS2, YES1, YIPF6, YIPF7, YJU2, YPEL5, YTHDF1, YWHAB, ZBTB21, ZBTB43, ZC3H12A, ZC3H18, ZC4H2, ZCCHC3, ZDHHC16, ZDHHC3, ZDHHC5, ZDHHC6, ZDHHC9, ZFAND1, ZFAND2A, ZFP2, ZFP36L1, ZFX, ZGPAT, ZHX1, ZMAT3, ZMAT4, ZMYND11, ZMYND8, ZNF148, ZNF19, ZNF2, ZNF215, ZNF236, ZNF266, ZNF277, ZNF317, ZNF384, ZNF408, ZNF410, ZNF502, ZNF526, ZNF547, ZNF565, ZNF653, ZNRF1, ZPBP2, ZXDC, ZYG11B, ZZZ3

Column: pone.0249406.s001.xlsx-3957-Unnamed_1
Genes (469): A1BG, ABCF2, ABHD17C, ABITRAM, ABR, ADA, ADAM19, ADCY6, ADGRD1, ADORA2B, AFF1, AGAP2, AHCYL2, ALDH18A1, ALDH4A1, ALPK2, ANGPTL2, ANKRD10, ANKS1A, APOBR, AQP2, ARHGDIB, ARHGEF7, ARL6IP5, ARMC7, ARPP21, ASH1L, ATG7, ATP2A3, ATP5MC3, ATP6V0E2, ATP6V1A, ATP6V1E1, ATP8B2, ATRAID, AZGP1, B4GALNT3, BCAS1, BLCAP, BORCS5, C5, CAMK1G, CAMK2N2, CAMSAP1, CAMSAP3, CAPN8, CAPNS1, CARD11, CARHSP1, CARMIL3, CAVIN1, CBR4, CCDC117, CCDC3, CCDC89, CCDC93, CCL16, CCL21, CCNY, CCR7, CCT3, CD274, CD5, CDC42BPG, CDCA8, CDK18, CDK6, CDKN2B, CELF3, CERS3, CFAP97, CHD2, CHKA, CHPF, CHRM4, CHURC1, CIAO1, CIITA, CISD3, CLDN2, CLEC2L, CLSTN3, CMTR1, CNNM3, CNTNAP1, COL6A1, CORO2A, COX10, COX6B2, CRISPLD2, CRMP1, CSMD1, CSNK1G2, CTNND1, CTNS, CXXC1, CYTH1, CYTH3, DAGLB, DCLK1, DCP1A, DDX23, DEXI, DGKD, DIRAS2, DLX1, DMWD, DNALI1, DPF2, DPYSL5, DRD2, DTNA, E2F6, EDC4, EIF3B, EIF5B, ELAVL1, ELF5, ELMOD2, ELOA, ELOVL5, EME1, EMILIN2, EPHA4, EPHB3, ERLIN2, EXTL2, EYA2, FADS2, FAM114A1, FAM131A, FAM53C, FBLN2, FBXL16, FBXL22, FBXW11, FBXW8, FCER1A, FECH, FNTB, FOSB, FOSL2, GATAD2A, GBGT1, GGA2, GIMAP5, GLS2, GLYR1, GMCL1, GNA12, GNAT1, GNAT2, GORAB, GPN1, GPR37L1, GPT, GRB10, GRK3, GRWD1, GTF3C2, GUCY2D, H2BC3, HABP2, HAUS2, HDC, HEPHL1, HIP1R, HIPK4, HMGCS1, HMGN2, HNRNPL, HPCAL1, HTR4, HTT, IER3IP1, IFNAR2, IGF2BP3, IGF2R, ILKAP, IRAK1, IRX6, ISL1, ISL2, ITM2C, IZUMO3, JDP2, KAT7, KCNB1, KCNJ15, KCNMB4, KDM2A, KDR, KDSR, KIAA1143, KIF16B, KIF9, KLK10, KPNA6, KRT85, KXD1, KYAT1, LASP1, LBX1, LFNG, LGI2, LHFPL4, LHX3, LITAF, LIX1, LMAN2, LMOD2, LPAR3, LRRC71, LRRK1, LRRN4CL, LSP1, LSS, LTBP3, LUC7L3, LY6G5B, LYPD1, MACROD1, MAFF, MAN2B1, MAP2K2, MAPDA, MAPK7, MAPK8IP3, MAT1A, MEIS2, MEOX1, MESD, METTL9, MICALL1, MICU1, MIEF1, MLPH, MOB2, MOB3B, MRAS, MTA3, MTNAP1, MUC13, MUS81, MYADM, MYBL2, MYL9, MYO19, MYO1C, MYO9B, MYOZ3, NAA60, NAIF1, NANOS3, NAV1, NCKAP1L, NCKIPSD, NCS1, NDRG1, NEURL1, NHERF1, NKD1, NKX2-5, NMNAT2, NOBOX, NOP10, NOXA1, NPC1, NPNT, NRAS, NSD3, NT5C2, NTF3, NUDT17, OCRL, ODF4, OGDH, OSBP2, P2RX1, PACSIN1, PALM2AKAP2, PARN, PATZ1, PBX3, PDCD6, PDE1B, PDGFD, PDGFRL, PHF12, PHF2, PI4K2A, PIGR, PKIA, PLAC9, PLCG1, PLEKHG5, PLIN3, PLXDC1, PMPCA, PODXL, POLD3, POLL, POLR2M, POMT1, PPP1R12C, PPP2R5C, PRAF2, PRAME, PRKCG, PRMT2, PRR5, PSAP, PSRC1, PTOV1, QPCTL, RAB17, RAB28, RAB6B, RAB7B, RABGAP1, RABGGTA, RAD23A, RAI14, RALGAPB, RAPGEF1, RAPGEF2, RASD1, RBFA, RBFOX3, RBM19, RBX1, REEP6, RFX2, RILPL1, RIN1, RIN3, RNF114, RPA1, RPS6KA2, RPS6KC1, RPUSD4, RRP12, RXRB, S100A9, SALL4, SARM1, SASH3, SCAMP5, SCUBE1, SCYL3, SEC31B, SERPINE1, SF3B4, SHB, SHISA2, SIGLEC10, SIX1, SLC11A2, SLC12A7, SLC18A2, SLC22A5, SLC25A13, SLC2A3, SLC2A4RG, SLC31A2, SLC37A1, SLC38A10, SLC38A12, SLC39A13, SLC48A1, SLC6A2, SMAD4, SMAP2, SMG8, SMTNL2, SNCB, SOCS2, SORBS2, SORL1, SORT1, SP140L, SPATA2, SPATA6L, SPOCK2, SRP68, SRSF2, SSBP3, SSH3, STAT2, SULT4A1, SUMF2, SUPT4H1, SUPV3L1, SVIL, SWAP70, SYNDIG1, SYT11, SYT13, TAGAP, TAL1, TBC1D22B, TBK1, TCF12, TCN2, TENT4A, TENT5B, TERF1, TFB1M, TGFB3, TGFBRAP1, TGM3, THG1L, THY1, TIMP2, TIMP4, TIPE1, TMEM130, TMEM145, TMEM158, TMEM214, TMEM222, TMEM38A, TMUB1, TNS1, TNS3, TOLLIP, TOM1L2, TOMM34, TOMM40, TP53BP2, TPD52, TRABD, TRIM11, TRIM2, TRIM25, TRIM31, TRMT61A, TSKU, TSPAN11, TSPAN14, TUBA1A, UBE3C, UBR7, UNC13D, UNC93B1, URB2, USP18, VEZF1, VKORC1, VPS26B, VPS36, WARS2, WASF2, WDR83OS, XBP1, YTHDF1, ZBP1, ZC3H12A, ZC3H18, ZFAND2A, ZFAND3, ZIC2, ZMYND8, ZNF341, ZNF346, ZNF592, ZNF704, ZNF740, ZZEF1

Column: pone.0249406.s001.xlsx-3957-Unnamed_2
Genes (1618): AADAT, AARD, ABAT, ABCA4, ABCD1, ABCD3, ABCF3, ABCG4, ABHD11, ABHD5, ABHD6, ABI3BP, ABR, ACAD9, ACADSB, ACBD3, ACLY, ACOT11, ACP2, ACSL1, ACTA1, ACTB, ACTN1, ACTR1A, ACVR2A, ADAM10, ADAMTS2, ADAMTS6, ADCY7, ADGRF5, ADHFE1, ADIPOQ, ADORA1, ADORA3, ADPGK, AFTPH, AGGF1, AGL, AGPAT4, AGPAT5, AHCYL2, AIF1, AIFM2, AKAP1, AKAP10, AKIRIN1, AKT1, ALDH16A1, ALDH9A1, ALG10, ALG9, ALOX12, AMOTL2, ANKFN1, ANKRD39, ANKRD49, ANTXR1, ANTXR2, ANXA9, AP1B1, AP1G1, AP1S3, AP3M2, APBA2, APEX2, APLNR, APOF, APOL3, APOLD1, APOO, AQP4, AQP8, ARAF, ARG1, ARHGAP18, ARHGEF19, ARHGEF2, ARHGEF4, ARIH1, ARL6, ARL6IP6, ARMC7, ARMCX6, ARPC5, ARPP19, ARRDC2, ARRDC3, ARSB, ART1, ART5, ASAP1, ASB12, ASB13, ASB16, ASB6, ASF1B, ASH1L, ATAD2B, ATCAY, ATG14, ATG9A, ATOSB, ATP1B4, ATP2A3, ATP5F1A, ATP6V0D1, ATP6V1B2, ATP6V1H, ATXN7L3, B2M, B4GALT1, BAALC, BACE1, BANF2, BCAM, BCDIN3D, BCKDHA, BCL11A, BCL2L1, BCL2L14, BCL3, BCL7B, BEND5, BEST1, BET1L, BHLHE40, BLCAP, BLNK, BMP2, BMP2K, BOK, BORCS7, BPI, BRK1, BRPF1, BTBD19, BTBD8, BTC, C1QBP, C1QTNF1, C1QTNF9, C3AR1, C5AR2, CA7, CA8, CA9, CABYR, CACNA1G, CACNG3, CACUL1, CADPS2, CALHM4, CAMK1G, CAMK2N1, CAMKK1, CAP2, CAPN11, CAPN7, CAPN8, CAPSL, CAPZA1, CARNS1, CASP3, CASR, CAST, CASTOR1, CAV1, CAV3, CAVIN1, CAVIN2, CBFA2T2, CBX6, CC2D1A, CCDC102A, CCDC120, CCDC124, CCDC126, CCDC149, CCDC163, CCDC17, CCDC61, CCDC69, CCDC86, CCL11, CCL16, CCL22, CCL24, CCL3, CCL5, CCND3, CCNT2, CCR4, CCR7, CCSER2, CD14, CD1E, CD2, CD200, CD200R1, CD207, CD22, CD300LG, CD38, CD46, CD53, CD58, CD69, CD86, CDC42BPG, CDC42SE1, CDC42SE2, CDCA7L, CDCA8, CDH17, CDH3, CDK4, CDKN1B, CDKN2AIP, CDNF, CDR2, CDSN, CEACAM1, CEACAM19, CELF6, CELSR2, CENPC, CENPE, CENPL, CENPM, CES4A, CFAP61, CGN, CHAC1, CHAC2, CHCHD4, CHERP, CHID1, CHMP3, CHMP4B, CHRD, CHRDL1, CHRM4, CHRNA1, CHSY1, CISD3, CLASP1, CLCN2, CLDN11, CLDN12, CLDN16, CLDN2, CLDN4, CLEC2L, CLHC1, CLIC2, CLIC3, CLIC4, CLIP1, CLK3, CLMP, CLNS1A, CLUL1, CMBL, CMTM4, CNDP1, CNEP1R1, CNGA2, CNGA3, CNNM3, CNOT7, CNR2, CNRIP1, CNTLN, COBL, COG4, COL15A1, COL16A1, COL17A1, COL1A2, COL4A1, COL4A5, COL6A2, COL8A1, COLEC12, COMMD8, COPB1, COPS7B, COPZ1, COQ8A, CORO2A, COTL1, COX10, COX19, CPLX2, CPN2, CPPED1, CPT1B, CRBN, CREB1, CREB3L2, CREBBP, CREBL2, CRHR2, CRIP3, CRIPTO, CRISP3, CRISPLD2, CRK, CRP, CRTAM, CRYZ, CSF1R, CSNK1D, CST7, CSTF1, CSTF2, CTDNEP1, CTDSPL, CTH, CTSB, CTTNBP2NL, CUX2, CWC25, CX3CR1, CXCL10, CXCL6, CYB561A3, CYBB, CYP17A1, CYP19A1, CYP2U1, CYP4B1, CYP51A1, D2HGDH, DAAM1, DAZL, DBNL, DBX1, DCAF12, DCAF15, DCAF7, DCK, DCP1A, DCTN1, DDR1, DDX6, DEF6, DENND2B, DFFB, DGAT2, DGKA, DHCR24, DHCR7, DHRS4, DIABLO, DIAPH2, DIP2B, DIRAS2, DIXDC1, DLX3, DMTF1, DMTN, DNAAF10, DNAJB2, DNAJC14, DNAJC16, DNAJC18, DNAJC24, DNM1, DNTTIP1, DOCK2, DOCK5, DOCK9, DOLPP1, DPF2, DPH1, DPH2, DPH3, DPH5, DPYS, DPYSL2, DPYSL3, DPYSL5, DRD1, DRD2, DRG1, DRG2, DRGX, DSC1, DSG1, DSTYK, DTD1, DTNA, DUS4L, DUSP10, DUSP26, DYDC2, DYNC1I1, DYNC2I1, DYNLL2, DYNLT3, EAPP, EBAG9, EDEM1, EDN1, EDNRA, EFCAB14, EFHD1, EHBP1, EIF1, EIF2AK1, EIF2AK3, EIF2S1, EIF4A1, EIF4EBP1, EIF4G3, EIF4H, ELAC2, ELAVL1, ELF1, ELF3, ELF5, ELMO1, ELMO2, ELMOD2, ELOA, ELOVL3, ELP4, EMILIN2, ENC1, ENDOD1, ENDOU, ENDOV, ENHO, ENO4, ENPP4, EPB41L1, EPHA4, EPHX4, ERAL1, ERBB3, ERCC2, ERCC6L2, ERLIN1, ESPL1, ESRP1, ESRRA, ETV4, EVI2B, EVI5L, EXO5, EZH1, F13A1, F3, FAF2, FAHD1, FAM131A, FAM167A, FAM168B, FAM184B, FAM216B, FAM234A, FAM32A, FAS, FBLIM1, FBLN5, FBXL8, FBXO10, FBXO36, FBXO44, FBXO47, FBXW8, FCRL1, FEM1C, FERMT1, FGB, FGD1, FGD2, FGD5, FGF11, FGF13, FGF2, FHAD1, FHL1, FHL3, FHOD3, FIBIN, FILIP1, FKBP14, FKBP1A, FKBP5, FKRP, FMO2, FMO4, FMOD, FN1, FNDC4, FOLH1, FOSB, FOXJ2, FRMD4B, FTO, FTSJ1, FUBP3, FUT1, FXYD7, FYN, FZD1, G6PC1, GAB3, GABRA5, GAD1, GALK2, GALM, GALNT17, GALNT6, GALNT7, GAMT, GANAB, GARNL3, GAS7, GATA2, GBP4, GCG, GDI2, GDPD3, GEMIN7, GFAP, GFI1, GFPT2, GGPS1, GHDC, GIGYF2, GIMAP4, GIMAP7, GINS3, GINS4, GIP, GIPC1, GIT2, GJB1, GJC2, GK, GLA, GLB1L3, GLIPR1L1, GLTP, GLYR1, GMDS, GNB5, GNG10, GNG4, GNL3L, GNPDA2, GOLGA1, GOLGA7, GOLGA7B, GOLGB1, GPD1, GPD2, GPM6B, GPR183, GPR68, GPRC5A, GPX2, GPX3, GPX5, GRAMD2A, GRAP, GRHL1, GRIA2, GRIFIN, GRIPAP1, GRM7, GRWD1, GSDME, GSTA2, GSTA5, GSTK1, GTF2A1, GTF3C1, GTPBP1, GUCA1B, GUCY2C, GYPC, H1-3, HACD3, HACD4, HADH, HAMP, HAND2, HAPLN1, HAPLN3, HAVCR2, HBP1, HCLS1, HDAC7, HDDC3, HDHD3, HECW2, HEMK2, HGS, HIF1AN, HIF3A, HILPDA, HINFP, HLA-DQA1, HLCS, HMG20A, HMGA1, HMGN1, HMOX1, HNF4G, HNRNPU, HOMER1, HOXA5, HOXB9, HPCAL1, HPCAL4, HPN, HR, HRC, HROB, HSD11B1L, HSD17B13, HSD17B6, HSPB6, HTR2A, HTRA2, ID3, IDO1, IER3, IER3IP1, IFIT5, IFT22, IFT54, IFT70A, IFT80, IGF2, IGFBPL1, IKBKB, IL10RB, IL12RB1, IL12RB2, IL17RB, IL1A, IL1RN, IL20RB, IL2RA, IL36RN, IL37, IL6R, IL7, IMPA1, IMPACT, INO80C, INTS11, INTS6, IPO5, IPO8, IQCK, IRAG1, IRAK3, IRF1, IRF6, IRF9, IRX6, ISCA2, ISLR, ISOC2, ITFG2, ITGA10, ITGA2B, ITGA5, ITGA8, ITGB5, ITK, ITLN2, JCHAIN, JUP, KAT5, KCNA4, KCNAB1, KCNC1, KCNE4, KCNE5, KCNJ10, KCNJ2, KCNMB1, KCNMB4, KCNN4, KCTD10, KCTD18, KCTD20, KCTD6, KCTD7, KDM3B, KDM5C, KIAA1143, KIF15, KIF23, KIF9, KIT, KLC2, KLF1, KLF11, KLHDC1, KLHL13, KLHL18, KLHL27, KLHL29, KLHL33, KLHL8, KLK10, KMT5A, KPNB1, KRT10, KRT33A, KRT40, KRT6A, KRT75, KRT83, KRT85, KXD1, L1CAM, L2HGDH, L3MBTL3, LAMA2, LAMP5, LANCL1, LARGE1, LASP1, LAT, LCMT1, LCP2, LDHD, LEMD2, LENEP, LFNG, LHFPL2, LHFPL4, LHX2, LIF, LIG4, LIMA1, LIMD2, LIN52, LITAF, LIX1, LIX1L, LMCD1, LNP1, LOXL2, LPAR3, LPAR6, LPO, LRRC10, LRRC10B, LRRC20, LRRC28, LRRC57, LRRC71, LSP1, LSS, LTBP3, LY6H, LYG2, LYN, LYPLAL1, LYSET, LYSMD1, LYVE1, LZTS3, MACO1, MACROH2A1, MAGEB16, MAGOHB, MAL, MAL2, MALL, MAP2K3, MAP2K6, MAP4K2, MAPK15, MAPK3, MAPK8, MAPK8IP3, MARK1, MARVELD1, MARVELD3, MBL2, MC1R, MC2R, MCAM, MCHR1, MCRIP1, MDFIC, MED20, MEIG1, MEOX1, MEPCE, METAP2, MFAP4, MGRN1, MIGA2, MIPOL1, MITF, MKX, MLLT3, MLPH, MMADHC, MMD, MMP16, MMP7, MOB3C, MOCS2, MOCS3, MOGAT2, MPDZ, MPP7, MPST, MRO, MROH6, MRPL34, MRPL4, MRPL54, MRPS12, MRPS21, MRS2, MRTFB, MS4A13, MS4A14, MS4A8, MSR1, MSX2, MTARC1, MTFR1L, MTHFD2, MTHFS, MTMR3, MTMR4, MTMR8, MTMR9, MTSS1, MUSK, MXD1, MXI1, MYADM, MYADML2, MYB, MYL9, MYLIP, MYO10, MYO1A, MYO1D, MYO9B, MYOC, MYOG, MYOM1, MYOZ1, NAA20, NAA50, NAGLU, NAP1L4, NAT1, NCAM1, NCBP1, NCEH1, NCOA5, NDE1, NDEL1, NDP, NDRG1, NDUFAF6, NDUFS1, NDUFS7, NEIL1, NEK6, NENF, NEUROD1, NFAM1, NFATC3, NFE2L1, NFKBID, NFS1, NFYC, NGFR, NHEJ1, NHERF1, NHERF4, NHLRC3, NHP2, NID1, NID2, NIPSNAP1, NIPSNAP2, NKRF, NKX2-2, NKX2-3, NLGN2, NLGN3, NNAT, NOD2, NOL4L, NOL6, NOP10, NOP16, NPC2, NPEPPS, NPM3, NPNT, NR2F1, NR5A2, NRM, NSUN6, NUAK2, NUCB1, NUDCD1, NUDT12, NUDT16L1, NUDT7, NUP210L, NUTF2, OASL, OAZ1, OAZ2, OCIAD2, OCLN, OCRL, ODF4, OLA1, OLFM3, OPA3, OPALIN, OSBPL7, OSMR, OVCA2, OVOL1, P2RX4, P2RY13, P2RY2, P2RY6, PA2G4, PACSIN1, PAFAH2, PAK1, PAK6, PALM2AKAP2, PAMR1, PAQR4, PARD6G, PARP11, PATL1, PATL2, PATZ1, PCGF2, PCK1, PCK2, PCP4L1, PCSK7, PCTP, PDCL2, PDE1B, PDE4DIP, PDGFB, PDGFRB, PDGFRL, PDHA1, PDLIM5, PDRG1, PDYN, PDZK1IP1, PEA15, PEF1, PEX19, PEX6, PFDN5, PFKFB1, PGAM5, PGAP3, PGAP4, PGM1, PGM5, PGRMC1, PHC2, PHF19, PHYHIPL, PHYKPL, PI4K2B, PI4KB, PIGL, PIGO, PIGR, PIGS, PIK3C2G, PIK3R2, PILRA, PIM1, PIM2, PIP4P1, PIP4P2, PIP5K1A, PITPNB, PKIA, PKM, PLA2G15, PLA2G2F, PLB1, PLBD2, PLCB2, PLCL2, PLCXD3, PLD3, PLD4, PLEKHA8, PLEKHB2, PLEKHO1, PLK3, PLN, PLPP3, PLPP7, PLPPR2, PLXDC1, PLXNC1, PMP2, PMP22, PNMA2, PNMA8A, PNRC2, PODN, POGK, POGZ, POLD3, POLDIP2, POLDIP3, POLE3, POLK, POLR1B, POLR3A, POLR3C, POMGNT1, POU2AF1, PPIE, PPIP5K1, PPIP5K2, PPM1A, PPP1R11, PPP1R21, PPP1R35, PPP1R37, PPP1R8, PPP2R2C, PPP2R5C, PPP2R5D, PPT1, PRCC, PREB, PRELID3B, PRELP, PRICKLE1, PRIMA1, PRKAA1, PRKCD, PRKN, PRMT2, PRMT5, PRND, PRNP, PROCA1, PROP1, PRP4K, PRPF38A, PRR19, PRSS8, PRUNE2, PSEN1, PSENEN, PSMD3, PSME1, PSME3IP1, PSME4, PSPH, PTAFR, PTBP1, PTCD3, PTGS2, PTK2, PTPRC, PTRHD1, PTX3, PUS7L, PYCR1, QKI, QPCTL, QSOX1, QTMAN, RAB11FIP5, RAB12, RAB25, RAB26, RAB29, RAB37, RAB38, RAB3C, RAB3GAP1, RAB6A, RAB6B, RAB8A, RAB8B, RABEP1, RABEP2, RAC2, RAD23A, RAD51, RAD51B, RAE1, RALGAPA1, RALGAPB, RAMP3, RAPGEF3, RAPGEF4, RARA, RARG, RASA3, RASD2, RASEF, RASGEF1C, RASGRP3, RASL10A, RASSF1, RASSF5, RB1CC1, RBBP7, RBFOX3, RBM5, RBP4, RBPMS2, RCAN1, RCAN2, RCAN3, RCN3, RCSD1, RCVRN, RDH12, RDH13, RDH8, REEP2, RELCH, REM1, RERG, RFC5, RFX1, RGR, RGS16, RGS5, RGS7BP, RHBDD1, RHBDD2, RHOF, RHOJ, RHOQ, RHOT1, RHOU, RICTOR, RILPL1, RIMS2, RMDN3, RNASEK, RND3, RNF114, RNF121, RNF14, RNF144B, RNF157, RNF166, RNF168, RNF185, RNF19A, RNF43, RNF44, RNF6, RPH3A, RPH3AL, RPL15, RPP25L, RPRD1A, RPRD1B, RPS6KA2, RPUSD1, RRAGC, RRM2, RRN3, RRP12, RRP36, RRP8, RTL8C, RUBCNL, RUNX1T1, S1PR3, SAA4, SALL2, SAMD4A, SARS2, SASH3, SBNO2, SCAMP5, SCARA5, SCARB1, SCEL, SCGB1C1, SCN4B, SDC1, SDHAF2, SDR9C7, SEC23A, SEC31B, SECTM1, SELP, SEMA4A, SEMA4D, SEPTIN12, SEPTIN3, SERPINB2, SERPINB8, SERPINE1, SERPING1, SERTAD4, SESN1, SETMAR, SEZ6, SFN, SFRP1, SFXN3, SGCB, SGK1, SGMS1, SGMS2, SGO1, SGTA, SH2D2A, SH3GL2, SHB, SHE, SHF, SIGLEC1, SIRAL2, SIRPA, SIRT2, SKAP2, SLA, SLA2, SLAMF6, SLBP, SLC11A1, SLC11A2, SLC12A5, SLC13A2, SLC13A4, SLC14A1, SLC17A7, SLC18A2, SLC19A3, SLC1A1, SLC1A4, SLC25A29, SLC25A34, SLC25A35, SLC25A44, SLC26A6, SLC26A8, SLC27A4, SLC2A10, SLC2A3, SLC2A5, SLC2A8, SLC31A1, SLC35A1, SLC35A3, SLC35B1, SLC38A7, SLC39A13, SLC39A14, SLC39A8, SLC48A1, SLC49A3, SLC66A3, SLC7A14, SLC7A8, SLC8B1, SLC9A1, SLC9A6, SLCO1A2, SLMAP, SMAD1, SMAD5, SMARCAD1, SMG7, SMPD3, SMYD1, SNAI1, SNAP23, SNX16, SNX18, SNX24, SORBS2, SORL1, SP7, SPAG11B, SPARC, SPAST, SPATA18, SPATA2, SPATA2L, SPATA7, SPEF1, SPI1, SPIN1, SPINT1, SPMIP8, SPOCK2, SPON1, SPRTN, SPRY1, SPRYD4, SPSB1, SPTBN1, SRD5A1, SREBF1, SRPK1, SRSF1, SS18L1, SSH3, SSR1, SST, SSU72, ST13, ST14, ST3GAL3, ST3GAL6, ST6GALNAC2, STAP2, STAR, STARD4, STARD7, STAT2, STAT3, STAU2, STC1, STIM1, STING1, STIP1, STK24, STK36, STMN3, STMP1, STPG1, STRN3, STX17, STX18, STX6, STXBP1, STYK1, SULF2, SUMO1, SUMO3, SUPT20H, SURF2, SURF6, SUSD2, SUSD4, SV2B, SVBP, SWI5, SYCP3, SYNGAP1, SYPL1, SYS1, SYT1, SYT4, TAC1, TAF11, TAF8, TAGLN2, TAMALIN, TAP1, TAPBPL, TARDBP, TBC1D20, TBC1D22B, TBC1D4, TBC1D8, TBCC, TBCEL, TBXA2R, TCAF1, TCF15, TCF7, TCL1B, TCN2, TCOF1, TEAD3, TECTB, TERF1, TESPA1, TEX261, TFG, TGFBR2, TGFBRAP1, TGM2, TGM3, THAP6, THAP8, THBS1, THRSP, THUMPD2, TICAM2, TIE1, TIMCC, TIMM9, TIPE1, TLE3, TLR2, TM7SF2, TM9SF3, TMBIM4, TMBIM6, TMC7, TMC8, TMCO5A, TMED1, TMED7, TMEM100, TMEM101, TMEM109, TMEM117, TMEM119, TMEM139, TMEM14C, TMEM150A, TMEM167A, TMEM170A, TMEM176B, TMEM178A, TMEM198, TMEM214, TMEM215, TMEM218, TMEM220, TMEM222, TMEM229B, TMEM231, TMEM260, TMEM35A, TMEM35B, TMEM38A, TMEM44, TMEM54, TMEM63A, TMEM79, TMEM86B, TMEM8B, TMEM97, TMPRSS4, TMTC1, TMTC4, TMX2, TNC, TNF, TNFAIP8, TNFRSF1B, TNFSF18, TNNI3K, TNPO1, TNS1, TNS2, TNS4, TOB2, TOMM22, TP53, TPX2, TRAF5, TRAPPC1, TRAPPC9, TRARG1, TRAT1, TREM1, TREM2, TRIB1, TRIM21, TRIM29, TRIM31, TRIM32, TRIM44, TRMT10C, TRMT1L, TRRAP, TRUB2, TSC22D1, TSGA13, TSKU, TSNAX, TSPAN12, TSPAN14, TSPAN15, TSPAN2, TSPAN6, TSPOAP1, TSR2, TTC22, TTF2, TTLL11, TTYH2, TUBAL3, TUFT1, TWSG1, TXN2, TXNIP, TXNRD1, TYK2, UBA5, UBA6, UBE2A, UBE2D4, UBE2G1, UBE2L3, UBE2Z, UBE4B, UBOX5, UBQLN3, UBR7, UBXN2A, UCK1, UGT2B10, UHRF1, UNC13D, UNK, UPK1A, UQCC2, URAD, URM1, USP27X, USP46, USP53, USP6NL, USP8, UTP23, VAMP3, VAV1, VCL, VCPKMT, VEGFB, VIPAS39, VIPR1, VPS26C, VSIG4, VSNL1, VSTM1, VSX1, VTI1A, WASF2, WBP11, WDFY2, WDR1, WDR26, WDR48, WDR81, WFIKKN2, WIPF1, WIPF2, WIPF3, WWP2, XPR1, YARS2, YEATS2, YLPM1, YTHDC1, YWHAB, ZAP70, ZBTB21, ZBTB32, ZBTB43, ZBTB44, ZC3H15, ZC3HAV1, ZC4H2, ZCCHC12, ZDHHC1, ZDHHC16, ZDHHC21, ZDHHC9, ZFAND4, ZFP2, ZFP36, ZFTRAF1, ZNF133, ZNF174, ZNF215, ZNF226, ZNF266, ZNF286A, ZNF3, ZNF341, ZNF384, ZNF45, ZNF526, ZNF547, ZNF668, ZNF674, ZNF7, ZNF706, ZNF710, ZNF750, ZNF76, ZNF784, ZRANB1, ZRANB3, ZSCAN2, ZSWIM7
